Paper: PMC9121576
Source: Rummagene, which extracts columns of genes from supplementary tables. Genes are given as human symbols even where the study used another organism, and not in the table's order.

Column: 40575_2022_Article_116.nxml--BICHON
Caption: on respective FPKM values, the 10 most expressed identified genes are listed in Table **3**  The 10 most highly transcribed genes. Genes ranking at the 10 first positions but present in one sample only are underlinedGene NamesTFF1VMO1ENSCAFG00000030140ENSCAFG00000009876B2MTAGLN2CSTBGAPDHFTH1GPX2
Genes (9): BPIFA1 CYP2A13 GAPDH GSTM3 GSTM4 SCGB1A1 TAGLN2 UBB VMO1

Column: 40575_2022_Article_116.nxml--Unnamed_3
Genes (8): B2M CSTB FTH1 GAPDH GPX2 TAGLN2 TFF1 VMO1
